Source: Rummagene, which extracts columns of genes from supplementary tables. Genes are given as human symbols even where the study used another organism, and not in the table's order.

Genes (9): ADAMTS2 MMP25 SIRPG DGKI RIPK3 ITLN1 XCL1 CCL19 IL21R
Column: 13018_2025_Article_6321.nxml-Table_2-Up-regulate_gene

Genes (5): PRR9 CEMP1 MPPED2 SCGB3A2 POC1B-GALNT4
Column: 13018_2025_Article_6321.nxml-Table_2-Down-regulate_gene

Paper: PMC12604343
